Paper: PMC4825937
Gene lists read by software from the paper's tables and supplementary files (Rummagene). Names were converted to human gene symbols, whatever the organism studied; row order is not kept.

Column: pone.0152852.s001.docx-0-State
Caption: “entries” comprising the Triticeae Coordinated Agricultural Project (http://www.triticeaecap.org) hard winter wheat association mapping panel (**S1 Table**)  Description of U.S. winter wheat entries evaluated, including entry name, year derived, state breeding program and region of the U.S. Great Plains in which derived, and allele calls.The table is sorted first alphabetically by region, then temporally by year, and finally alphabetically by entry name. The genotyped loci include photoperiod (Ppd) genes where alleles are ‘a’ insensitive and ‘b’ sensitive, reduced-height (Rht) genes where alleles are ‘a’ tall and ‘b’ semi-dwarf, and vernalization (Vrn) genes. Vrn-A1, Vrn-B1, and Vrn-D1 allele calls are ‘W’ for winter growth habit. Variation in winter alleles at vernalization loci include copy number variation (CNV) for vrn-A1, Wichita-type (‘w’) or Veery-type (‘v’) alleles for vrn-A1, and Neuse-type (‘N’) or AGS2000-type (‘A’) alleles for vrn-B1. Missing genotypic data are indicated with a dash (-).(DOCX)  Click here for additional data file
Genes (6): AQP1, BSG, CASP4, ELANE, MCAT, NDP
